Paper: PMC5546438
Source: Rummagene, which extracts columns of genes from supplementary tables. Genes are given as human symbols even where the study used another organism, and not in the table's order.

Column: oncotarget-08-43752-s002.docx-1-Gene
Caption: < 20%, 43 were associated with allergy, 40 with pancreatitis and 32 with thrombosis (**Supplemental Table S1**)
Genes (30): ADAMTS17, CSTL1, ESYT2, FBXO24, GJB7, HLA-DPA1, HRG, IL16, LILRB2, LRRC31, MPEG1, MUC16, MYBBP1A, PARP15, PDZRN4, PKD2L1, PRR15, PRR5L, PYCR3, RAB3GAP2, RIN3, SENP6, SLC39A12, SLC7A13, SPECC1, SPEF2, TJP2, TLR3, UBD, YTHDC2
